Paper: PMC4424998
Source: Rummagene, which extracts columns of genes from supplementary tables. Genes are given as human symbols even where the study used another organism, and not in the table's order.

Column: ijms-16-06945.nxml--Gene
Caption: NCBI. Primers were designed with Primer 5 and synthesized by Sangon Biotech (Shanghai, China) (**Table 2**)  Primer sequences, corresponding accession numbers and sizes of the amplification productsIL-2RIL-4IL-6IL-10IL-17INF-γTNF-α (LITAF)β-Actin
Genes (5): IL10, IL17A, IL2, IL4, IL6
